Paper: PMC6884941
Gene lists read by software from the paper's tables and supplementary files (Rummagene). Names were converted to human gene symbols, whatever the organism studied; row order is not kept.

Column: medscimonit-25-8891.nxml--Unnamed_0
Caption: (MCC) method, including TYMS, AURKA, CENPN, NUSAP1, CENPM, TPX2, CDK1, UBE2C, BIRC5, and CCNB1 (**Table 4**)  The top 10 hub genesCDK1CCNB1AURKATPX2UBE2CCENPMCENPNNUSAP1BIRC5TYMS
Genes (17): ACTR2, CFH, CSPG4, EGR1, FOS, FSTL1, LRP1, LTBP3, MXRA5, NEK7, OAS1, PSG11, PSG4, PSG8, THBS2, TIMP2, VCAM1

Column: medscimonit-25-8891.nxml--Gene_symbol
Caption: (MCC) method, including TYMS, AURKA, CENPN, NUSAP1, CENPM, TPX2, CDK1, UBE2C, BIRC5, and CCNB1 (**Table 4**)  The top 10 hub genesCDK1CCNB1AURKATPX2UBE2CCENPMCENPNNUSAP1BIRC5TYMS
Genes (10): AURKA, BIRC5, CCNB1, CDK1, CENPM, CENPN, NUSAP1, TPX2, TYMS, UBE2C
